Paper: PMC12214559
Gene lists read by software from the paper's tables and supplementary files (Rummagene). Names were converted to human gene symbols, whatever the organism studied; row order is not kept.

Column: 41514_2025_235_MOESM2_ESM.xlsx-Mathys2019-CSP; 41514_2025_235_MOESM2_ESM.xlsx-Mathys2024-CSP
Genes (22): CHEK1 CDKN2A RBL2 E2F1 TWIST1 CDKN2D CDKN1A CCND1 CDK6 SATB1 CDK4 ETS1 CCNE1 TP53 CDK2 ATM BMI1 RB1 CHEK2 MDM2 E2F3 ETS2

Column: 41514_2025_235_MOESM2_ESM.xlsx-Mathys2019-SIP; 41514_2025_235_MOESM2_ESM.xlsx-Mathys2024-SIP
Genes (48): SOD2 MAP2K3 MAP2K1 GADD45A ING1 EGR1 CCNA2 IGF1 SOD1 MAPK14 MYC TGFB1 PLAU CITED2 AKT1 CDKN1B NOX4 IGFBP7 IRF5 MAP2K6 NBN ALDH1A3 SIRT1 PCNA MORC3 CREG1 CDKN2C IRF3 TERT CDKN1C RBL1 ID1 NFKB1 IGFBP5 TERF2 IFNG CDC25C PIK3CA PRKCD CDKN2B IRF7 ABL1 GSK3B CCNB1 TP53BP1 IGF1R HRAS IGFBP3

Column: 41514_2025_235_MOESM2_ESM.xlsx-Mathys2019-SenMayo
Genes (116): IGF1 SERPINE2 CTSB PTBP1 CCL16 VEGFA ITGA2 VEGFC NRG1 IGFBP2 SEMA3F HGF MMP2 PTGES PIGF BMP2 TNF SPP1 LCP1 SCAMP4 CTNNB1 NAP1L4 TNFRSF10C CSF2RB IL32 PLAU CXCL1 IGFBP3 AREG IL18 FGF2 PTGER2 ICAM3 HMGB1 IGFBP6 PGF IL1A ACVR1B CCL26 MMP13 CCL20 INHA FGF7 EDN1 IL10 CXCL12 ANGPT1 IL7 CXCL10 MIF EREG MMP9 EGF IL1B RPS6KA5 CCL5 GDF15 IGFBP4 PLAUR IL6 CXCL8 GMFG SELPLG CXCL2 CD55 AXL GEM TNFRSF11B SPX IL15 JUN CXCR2 CCL3 IQGAP2 DKK1 SERPINE1 CCL4 ETS2 TNFRSF1A MMP1 IL13 IL6ST WNT16 PAPPA EGFR CSF1 CCL24 MMP10 PLAT CXCL16 TIMP2 MMP12 CCL2 IGFBP7 CXCL3 TNFRSF1B BMP6 CCL8 PECAM1 CD9 IGFBP5 ANGPTL4 VGF TUBGCP2 ICAM1 C3 MMP14 IGFBP1 CCL1 KITLG FAS MMP3 WNT2 ITPKA FGF1 ESM1

Column: 41514_2025_235_MOESM2_ESM.xlsx-Mathys2024-SenMayo
Genes (122): CCL7 HGF NRG1 IL32 IL10 ICAM1 MMP13 CXCL16 IL1B IL6ST IL7 FGF2 BEX3 CSF2 CSF1 ETS2 FGF7 SERPINE1 BMP6 GDF15 CCL26 PGF MMP3 CCL16 VGF CCL8 PTGES TNF TNFRSF10C CSF2RB MMP2 CXCL2 DKK1 CD55 CCL2 MMP12 IGFBP6 WNT2 VEGFC IGFBP4 SCAMP4 CCL24 IL13 EGF CCL3L1 AREG EDN1 CTSB PTGER2 ANGPTL4 SERPINE2 ITGA2 SEMA3F HMGB1 IL6 CST4 ACVR1B CXCL3 ESM1 IL2 IGFBP5 MMP1 TNFRSF1B ICAM3 MMP10 CD9 MIF C3 IL18 EGFR PAPPA CCL1 PLAU INHA MMP9 IGFBP3 PTBP1 KITLG NAP1L4 RPS6KA5 LCP1 CXCL12 TNFRSF1A TNFRSF11B WNT16 FGF1 AXL MMP14 CXCL8 PLAT VEGFA ANGPT1 BMP2 IL15 SELPLG IGFBP7 CTNNB1 IL1A IGFBP1 JUN PIGF FAS CCL5 IQGAP2 TIMP2 CCL20 CCL3 GMFG CXCR2 SPP1 ITPKA SERPINB4 CXCL1 EREG SPX PLAUR TUBGCP2 GEM IGFBP2 CXCL10 IGF1 CCL13

Column: 41514_2025_235_MOESM3_ESM.xlsx-SigEmd-Gene
Genes (574): HACD3 INPP4A GABRG2 MAPRE2 LMBRD1 PDP1 ARL15 PSAP RSRP1 SERF2 APBA2 ATXN10 MTCH1 RPS2 SRGAP3 KIAA0930 PLEKHA1 GABARAPL1 FBXO11 EEF1A1 FGFR1OP2 CCNY PNMA2 WAC DZIP3 SV2B DNAJB6 STMN4 PDXDC1 TBL1XR1 ADCY1 CCDC3 DNAJC6 AGTPBP1 UBC TLN2 WDR7 LRRFIP2 AKAP13 OCIAD1 CREG2 VDAC3 ID2 GHITM ENO2 PSMA7 CTSB RAB1A CDC27 SEPTIN7 BNIP3L AMPH MORF4L2 CHGB NRG1 SYBU STMN3 BEX5 ATP5F1A RAN HNRNPDL TLE5 TUBB4A BEX3 PI4KA PGRMC1 ENC1 PPA1 ARHGEF9 CHL1 RABGAP1 ATCAY ATP1A3 HNRNPA2B1 SRP14 NRN1 TMEM59 SLC25A6 BMPR2 RPLP1 LDHA ZNF483 RUFY3 ADD1 UBE3A PLD3 DNAAF9 CIT OGA ELAVL2 SEC62 CYCS ADAM22 ATP5IF1 TMSB4X BEX4 CAP2 NGEF EXOC6 TXNRD1 NFAT5 GCC2 BAALC RPS7 RABEP1 RPL13 DPYSL2 CA11 REEP5 UGP2 PKM THY1 UQCRC2 TULP4 CAMK2G SYNJ1 CLIP1 RPL7 UQCRB ZMYM4 RIC3 B4GAT1 SH3GL2 RPL13A PAFAH1B1 PPM1K NRGN ACTR2 VPS41 ATP2C1 RPL3 ATL1 CISD1 NECAB1 RAB7A RAB6A MLF2 YWHAG TSPAN13 KCTD1 BBLN PGM2L1 WASF1 MYO1D H2AZ1 SLC9A6 MYH10 DDX5 SV2A ELMO1 GLRB NUAK1 DSTN TUBA1B PRXL2A OSBPL8 OLFM1 TMEM59L SEPTIN11 ARHGAP44 ACYP2 CAB39 UBR3 TERF2IP RPL19 SRSF5 BAIAP2 CSNK1A1 ATP6AP2 SNCB CLU KIAA1549L RASA1 MBNL2 EIF4A2 ATP2B4 CD47 NIN ZNF365 RPL6 KIF21A ATP5MC3 PIK3CA ACTN1 VEZT COP1 TOMM20 SLC25A12 RTF1 RNF11 GPR155 RPS14 DCLK2 HECTD4 SUB1 SNX10 BTF3 PDE5A FAM171A1 KIFAP3 GSK3B CDC42 UNC13A NDFIP1 QTMAN UQCRHL SPTBN1 YWHAZ SULT4A1 BRK1 CCPG1 RAPGEF5 WBP2 PRDM2 MARCHF6 ACACA POU6F2 YWHAE YWHAB HSPH1 PPP2R2C FARS2 RBM39 MAP2K5 DENND1A EPHA4 GLS RPL10 SKIC3 AMBRA1 EID1 ARMC9 TIAM2 ETS2 OSBPL1A LDHB SORL1 FEZ1 CAMKK2 AP3S1 USP11 MYL12B UBE2B NDRG4 LMO4 NLK GABRA1 COX7C GAS7 MLLT11 GPX4 VPS53 HSPA12A ATP2A2 GUK1 PLCL1 MRPS21 VPS13A SCG5 SPOCK2 NPEPPS TENM4 PITHD1 PPIA OPTN CDKL5 RPL7A NUDT3 SNX3 PPP1R21 SPTAN1 PDS5B ADAM23 PJA2 PIK3R1 TCEAL2 UQCRH CADPS2 SLC25A4 SSBP3 DDAH1 CLSTN3 YWHAQ ASAP1 ZNF609 MICAL2 RAPH1 SEZ6L2 SYT11 TAOK1 RPL29 COX6C TMEM160 ZNF106 ISCU SRPK1 ARID4A KDM5B CALM3 TCAF1 DNAJB14 DDX24 KIF3A WSB1 PAK1 RABAC1 ATP6V1F RPS19 ECPAS GOT1 RHEB PCMT1 ARGLU1 HPRT1 NCOA7 TRIM37 CLTC NR3C1 CADM3 RPL8 SOD2 SCN8A KIAA0513 G3BP2 TMX4 MTDH ELOC CLTA CDC37 RAB2A TOM1L2 SERPINI1 NEFL WDFY3 FTL SCD5 FYRD1 RETREG2 ARHGEF12 GDAP1 ARHGAP21 TPI1 VPS13D PACSIN1 GPATCH8 ACOT7 PRKCZ SLC12A5 BCAP29 GABBR1 HK1 ACTB NLRP1 SNCA ATP6V1C1 PTPRA CCK JAZF1 HOMER1 C11orf58 LARP1 MAP2K4 BNIP3 AP2S1 ATP5PF PRKAR2B VAPA ATP1A1 RETREG1 MRTFB NUDCD3 NDFIP2 ATP6V1E1 PPP1R12A TBCA NFASC BEX1 ACSL3 HOOK2 RPS15 FRRS1L CYFIP2 FKBP8 CSTPP1 UBE2K RPS25 RPL35A CYRIB MAPK1 ATP5MJ CYRIA FMNL2 CHD6 SATB2 TPT1 GABARAPL2 NMNAT2 ABR PSMD1 CHCHD3 RPSA COXFA4 SKP1 PRKAG2 KIF5A RPL32 GPM6B TMEM130 SPCS1 SCOC NAP1L1 NEFM TACC1 ANXA6 CES4A PAPSS1 SYP SMAP1 STMN2 ATP6V1D SLC35F3 ABI2 TCF25 RPLP2 MARK3 ARHGEF3 SECISBP2L DYNLL1 PEBP1 HMGN3 FLOT1 PPP3CB PIAS1 PGK1 ITM2B CRLF3 HMGB1 KPNA6 NPTX1 TAX1BP1 HSPA9 CLSTN2 CHGA TRIM44 MTURN ZFR EDF1 SETD5 MAP1A NCKAP1 APOO BEX2 ALDOA CAPZA2 SERINC1 NDUFA5 RHBDD2 HSPA8 MOAP1 CSDE1 SPIRE1 SEPTIN3 CHCHD2 DYNLRB1 DYNC1H1 LY6H PINK1 TUBA4A MAP1LC3A TAF15 TUBB4B ATP9A RPS6KC1 YWHAH SLC39A10 KLHDC3 OLA1 ZMYM2 PLEKHB2 PPFIBP1 SAP18 IQSEC1 GAP43 KCNK1 KIF5C UBE2V2 DIRAS2 RAB3GAP1 RPL34 PLEKHA6 PEA15 ANKRD17 ATP6V1G1 PGBD5 RPL28 HINT1 SAT2 SORT1 CCNI RAB11A FTH1 ELAVL4 UBE2D3 RPS8 FBXL2 TMEM14A PTMA TOLLIP MAMDC2 NUCKS1 RPS27A SPATS2 MGST3 MNAT1 TMA7 TRIM2 TSPAN7 TM2D3 HSP90AA1 ARHGEF7 DNM1L CACNG8 ARF1 PRKAR1A UBR2 SERINC3 LUZP1 SLC22A17 EIF5 NRDC CRACDL ATP6V0B CCSER2 COX7A2L SLC25A3 GDI1 TUBB2A ZRANB2 BTBD8 RAP1GAP2 CLTB GFOD1 ITSN1 UCHL1 UNC80 USP33 SNU13 ROCK2 DCAF6 SELENOW FOCAD CKB APLP2 ATP5MG NBAS PRUNE2 ATP6V1H TMOD2 BSN RPL14 TTC1 GNB1 KCNB1 PPHLN1 SOD1 RGS4 LONRF2 NDUFS1 VPS35 BMERB1 HYCC2 RNPS1 FEZ2 GNG3

Column: 41514_2025_235_MOESM3_ESM.xlsx-MAST_hurdle-Gene
Genes (373): TM2D3 NEFM FKBP8 COX6C TTC1 TMSB10 ELOC ATP6V1A CCDC85B ARF1 VPS41 SNX3 PDE5A YWHAH FOCAD HNRNPDL SCOC RUNDC3A ATP5MC3 UQCRHL KIF5A CHCHD10 GABBR1 ENO1 GPX4 TSPAN13 STMN1 PRKAG2 GNG3 RAN ATP9A APLP1 TPT1 CAP2 SEC62 MTDH AMBRA1 STMN2 HINT1 RABAC1 SULT4A1 DDX24 ENO2 NDRG4 ITM2B SPATS2 CYCS THY1 RAB6B FYRD1 GABRA1 BEX4 RPL34 MORF4L2 ACOT7 ETS2 FTL PRKAR1A CHCHD3 DPYSL2 AKAP13 APOO HMGB1 ATP1A3 ATP5MJ DIRAS2 OPTN BMERB1 TXNRD1 TMEM160 APBA2 EID1 YWHAZ VPS35 TBCA UQCRC2 PLEKHA1 PAK1 SNCA PGK1 SERINC1 CES4A SH3GL2 RPS8 RAPH1 RPL14 MRPS21 NEFL TACC1 NLRP1 EIF5 KIFAP3 GOT1 HSPH1 PPM1K ELMO1 NRN1 CISD1 NCOA7 MLLT11 CAPZA2 HSP90AA1 NDUFS1 BCAP29 MORF4L1 PCMT1 LYNX1 RTL8C NGEF SPCS1 CHCHD2 ATP5PF CFL1 RAB11A ACTG1 PEA15 SAT2 PTMA SRSF5 ATP1A1 TMA7 TUBB2A RPL10 DYNLL1 RPS25 REEP5 RPL35A BNIP3 SEPTIN11 RPL6 ISCU SLC25A6 GLRB KIAA0930 RHEB ATP6V0E2 TPI1 NAP1L2 COXFA4 LMO4 RABGAP1 RPS7 APLP2 ATP6V1H SOD2 LDHA NAPB MDH1 TCF25 PIN1 RPL15 MRFAP1 ACSL3 PDXDC1 UQCRH CREG2 SAP18 RNPS1 OGA H2AZ1 UQCR10 RPL13A PPP3CB PINK1 FLOT1 WBP2 RPL28 ENC1 ATP5F1B CEND1 DYNC1H1 CRLF3 CSTPP1 BAALC RPL7A SCG5 RPL8 PJA2 UBE2D3 CHGB VDAC3 UQCRB YWHAG GABRG2 ATP6V1D SLC25A3 UBE2B TUBA1A KIF3A BNIP3L HOPX ATP6V0B EIF1 UCHL1 RETREG1 RPS2 PDP1 UBE2V2 GUK1 CA11 ATP6V1G1 RGS4 RPL19 PRUNE2 SYNJ1 FTH1 HMGN3 PGRMC1 MGST3 BEX5 RPS15 BBLN TMEM59L CCK SUB1 PGAM1 ATL1 RPL29 SEPTIN7 ARHGEF3 RAC1 ATP6V1C1 NUDT3 GNB1 EEF1A1 TUBA4A NRG1 ATP6V1E1 ID2 MAP2K1 ITM2C RAB6A CHGA UBB NDFIP1 AP2S1 DNAJB6 HSPA12A SERF2 SERINC3 TSPAN7 TCEAL2 CAMK2G DNAJC6 COX7C RPS14 PSMA7 BEX3 PITHD1 PGM2L1 SRP14 STMN3 NDUFS5 COX7A2L RETREG2 RPL7 SLC39A10 SV2B TUBB4A RAB1A PCSK1N VAPA SKP1 CLTA EIF1AX RHBDD2 SNX10 RPLP1 MAP1LC3A BEX2 SNCB PPP1R12A CALM3 CLTC HACD3 TOMM20 MYH10 SLC25A4 ARHGEF9 PAFAH1B1 CLU COX6B1 YWHAB UBE3A RAB3A ALDOA B4GAT1 ATP5IF1 HOMER1 BTF3 DCAF6 CRACDL TUBB MICAL2 PSAP AP3S1 ATP6AP2 PGBD5 SARAF TMEM14A LONRF2 HYCC2 ZNF483 CPE EIF4A2 ATP5F1A ARL6IP5 VDAC1 NRDC ATP5MG SNU13 ATP2A2 GHITM UGP2 KDM5B BSN KCNK1 MOAP1 TAX1BP1 GABARAPL1 NIN MYO1D GLS SOD1 ATP6V1F SEZ6L2 KCNAB2 OSBPL1A MAP2K4 DDX5 PPIA ATP6V1B2 RPL32 COX5B PRXL2A COX4I1 GRINA RSRP1 TMEM59 LDHB EIF1B TMOD2 CKB WASF1 SELENOW TMSB4X BRK1 MTCH1 FEZ2 CSNK1A1 UBC GAP43 RPSA OCIAD1 HSPA8 KIF21A PEBP1 ACYP2 TAGLN3 KLC1 RPL3 DSTN DYNLRB1 KIF1A ACTR2 NAP1L1 GABARAPL2 CCNI BEX1 SYP TUBB4B RPL13 PAPSS1

Column: 41514_2025_235_MOESM3_ESM.xlsx-intersect-Gene
Genes (322): NUDT3 BMERB1 ATP6V1D ACOT7 AP3S1 PRUNE2 SOD1 SERF2 VPS41 RPS14 BAALC H2AZ1 MRPS21 TSPAN13 KCNK1 GABRG2 CHCHD2 RPS8 TM2D3 PRKAR1A AMBRA1 HOMER1 LDHA SPCS1 MYO1D SYNJ1 ATP5MJ ATP5MG PTMA BNIP3L SNX10 PDXDC1 RHEB ATP5F1A TUBB2A NEFM RPSA RPS25 MAP1LC3A HSPA12A APBA2 CYCS RPL10 ATP6V1F ATP1A3 PSAP NDFIP1 TMA7 SRSF5 SELENOW FTL PAK1 KDM5B PITHD1 KIF21A OCIAD1 PPP3CB ACTR2 SLC25A3 NRDC SEPTIN7 TMEM59 DYNC1H1 HMGB1 TAX1BP1 HACD3 RPL14 FLOT1 CALM3 SAT2 HMGN3 SNX3 CAMK2G CRLF3 EIF4A2 DNAJB6 PLEKHA1 VPS35 MOAP1 RPS7 UBE2B RABAC1 RPL32 UCHL1 DYNLL1 RPLP1 SKP1 ATP6V1C1 YWHAB ATP5MC3 SCG5 RPL7 SNCA SNU13 ATP9A FKBP8 REEP5 HSP90AA1 UBE2V2 BNIP3 KIAA0930 RPL8 RGS4 TUBB4B MTCH1 RETREG1 RSRP1 CAP2 ATP6AP2 DDX24 AP2S1 RHBDD2 LONRF2 BEX2 PPP1R12A HNRNPDL RAB1A PPIA ELOC NGEF VDAC3 SH3GL2 GABARAPL2 SEZ6L2 UQCRHL ZNF483 ENO2 WBP2 KIF5A SLC25A4 NIN RPL13A RETREG2 RPL6 LMO4 PGBD5 KIF3A TMEM59L ACYP2 COX6C YWHAZ RPL7A APOO SYP PPM1K GNG3 CHGA AKAP13 PCMT1 RABGAP1 DIRAS2 CLTC RPL29 YWHAH CISD1 UQCRH EIF5 DNAJC6 SEC62 SRP14 ATP5IF1 OPTN RPL35A LDHB RPL3 DPYSL2 TPI1 ELMO1 CRACDL RPL13 VAPA ATP6V0B PDE5A NAP1L1 COXFA4 YWHAG GABARAPL1 RPL34 TUBA4A GLS MTDH SPATS2 GAP43 BBLN PRXL2A GHITM TMEM14A GUK1 CLU TACC1 PAFAH1B1 NLRP1 ARHGEF9 TOMM20 PGK1 ATP2A2 BSN RPL19 MICAL2 NDRG4 TBCA GABRA1 EEF1A1 ATP1A1 TCEAL2 ITM2B ATP6V1H NEFL UBE3A BCAP29 GPX4 BRK1 SCOC TUBB4A ARF1 SEPTIN11 TTC1 COX7C RPL28 SAP18 UGP2 APLP2 HINT1 NRG1 HYCC2 MYH10 SOD2 ATP6V1E1 PDP1 BTF3 HSPH1 COX7A2L TSPAN7 RPS15 CKB CES4A FEZ2 TCF25 PGRMC1 GOT1 FYRD1 SULT4A1 UQCRC2 CREG2 RNPS1 MGST3 ATP5PF DYNLRB1 FOCAD CHGB PJA2 NRN1 GLRB PINK1 GABBR1 GNB1 TPT1 SERINC3 KIFAP3 BEX1 SLC39A10 CA11 ETS2 SUB1 RAB6A CSNK1A1 EID1 TXNRD1 FTH1 CHCHD3 ISCU DSTN PRKAG2 ID2 ATL1 RAN TMOD2 STMN3 MAP2K4 CSTPP1 BEX4 BEX3 RAB11A ALDOA SV2B CLTA SLC25A6 PAPSS1 UBE2D3 OGA PEBP1 UBC STMN2 PEA15 DDX5 SNCB ATP6V1G1 B4GAT1 CCK OSBPL1A RPS2 NCOA7 MORF4L2 TMSB4X TMEM160 HSPA8 ENC1 ARHGEF3 PGM2L1 BEX5 WASF1 PSMA7 CCNI SERINC1 UQCRB ACSL3 MLLT11 THY1 NDUFS1 DCAF6 RAPH1 CAPZA2
